Paper: PMC11098712
Source: Rummagene, which extracts columns of genes from supplementary tables. Genes are given as human symbols even where the study used another organism, and not in the table's order.

Column: research.0378.f1.docx-3-Gene_Names
Genes (9): ATF4, BAK1, TCEAL1, CXCL10, STING1, DDIT3, CCL2, BAX, EIF2AK3
